Paper: PMC8322849
Source: Rummagene, which extracts columns of genes from supplementary tables. Genes are given as human symbols even where the study used another organism, and not in the table's order.

Column: Table_1.xlsx-Table_S3-Locus
Caption: diagnosis and progression. The detailed description of the patient’s sample can be obtained in **Supplementary Table 1**  Click here for additional data file
Genes (45): PIK3CA, PPP2R1A, PTEN, U2AF1, RBM10, BRAF, CBL, ERBB4, SMAD4, FBXW7, FGFR4, RIT1, STK11, KRAS, ABCB5, EGFR, EPHA3, AKAP13, NTRK1, APC, SMARCA4, NTRK3, RELN, DMBT1, MET, RB1, EPHA4, RYR2, LTK, DACH1, TP53, NF1, CTNNB1, ARID1A, KEAP1, NOTCH1, MGA, CDKN2A, CSMD2, SETD2, GNAS, BCL2L11, ATM, NFE2L2, PTPRD

Column: Table_1.xlsx-Table_S4-locus
Caption: diagnosis and progression. The detailed description of the patient’s sample can be obtained in **Supplementary Table 1**  Click here for additional data file
Genes (58): CDH1, CDKN1B, RUNX1, KMT2C, PIK3R1, AURKA, ERBB3, MTOR, PDGFRA, MDM4, TP53, CDK4, INPP4B, ERBB2, ERBB4, MET, EGFR, FGFR2, MYC, CCND1, NF1, IGF1R, USH2A, DOT1L, AKT1, STK11, FGFR1, NOTCH1, ATM, SMAD4, TSC1, ARID1A, SRC, MAP3K1, JAK3, BRAF, BRCA2, GATA3, PTEN, RB1, NRAS, KIT, NOTCH4, ESR1, MAGI3, FOXA1, RET, MAP2K4, HRAS, BRCA1, PIK3CA, MDM2, KRAS, ATR, JAK2, CDKN2A, TSC2, JAK1

Column: Table_1.xlsx-Table_S6-Gene_refGene
Caption: diagnosis and progression. The detailed description of the patient’s sample can be obtained in **Supplementary Table 1**  Click here for additional data file
Genes (41): SMAD4, CBL, CTNNB1, AKAP13, EGFR, SMARCA4, EPHA4, LTK, NOTCH1, STK11, EPHA3, RYR2, ABCB5, MGA, PTPRD, GNAS, TP53, BRAF, RIT1, U2AF1, FGFR4, DACH1, NF1, RELN, FBXW7, NFE2L2, NTRK1, APC, ARID1A, ATM, RBM10, CSMD2, PTEN, PIK3CA, DMBT1, PPP2R1A, SETD2, NTRK3, MET, ERBB4, KEAP1

Column: Table_1.xlsx-Table_S8-Gene_refGene
Caption: diagnosis and progression. The detailed description of the patient’s sample can be obtained in **Supplementary Table 1**  Click here for additional data file
Genes (46): KIT, SMAD4, MET, NF1, PIK3CA, ERBB4, PDGFRA, BRCA2, CDH1, ERBB2, ESR1, DOT1L, JAK3, EGFR, CDKN1B, TSC1, BRCA1, AKT1, NOTCH4, FGFR1, ARID1A, GATA3, ERBB3, BRAF, AURKA, RET, IGF1R, MTOR, MAP2K4, TP53, JAK2, JAK1, KRAS, TSC2, STK11, KMT2C, MAP3K1, ATM, MYC, NOTCH1, CDK4, FGFR2, USH2A, PIK3R1, RB1, PTEN

Column: Table_1.xlsx-Table_S9-Locus
Caption: diagnosis and progression. The detailed description of the patient’s sample can be obtained in **Supplementary Table 1**  Click here for additional data file
Genes (22): TSC2, BRCA1, JAK1, PIK3CA, MAP3K1, FGFR2, ERBB3, BRAF, TSC1, JAK2, PDGFRA, PIK3R1, MET, INPP4B, MAGI3, EGFR, NOTCH4, JAK3, ARID1A, CDH1, IGF1R, ERBB2
